Paper: PMC8460073
Source: Rummagene, which extracts columns of genes from supplementary tables. Genes are given as human symbols even where the study used another organism, and not in the table's order.

Column: v1.xml-Table_2-gene_information
Genes (13): CDC42EP3 COL9A3 COLEC12 CXCR2 GALNT4 GJB2 HSPA13 KCNMA1 MED1 PACS2 PRIMA1 RIN2 SNX29
